Paper: PMC4687914
Source: Rummagene, which extracts columns of genes from supplementary tables. Genes are given as human symbols even where the study used another organism, and not in the table's order.

Column: pone.0143970.s003.docx-0-Fatigue_VAS
Caption: available fatigue scores at comparable cutoffs, no DEGs were identified in any case (see **S3**)  Correction for clinical factors.The top five genes for the linear fits of the three fatigue scores corrected for the other clinical factors. Factors were included in the regression fits individually and in combination. No significantly differentially expressed genes were found. Disease activity was measured using the EULAR Sjögren’s Syndrome Disease Activity Index. Disease damage was measured using the Sjögren’s Syndrome Disease Damage Index. Dryness and pain were measured using the EULAR Sjögren’s Syndrome Patient Reported Index dryness and pain sub-domains, respectively. Anxiety and depression were measured using the Hospital Anxiety and Depression scale.(DOCX)  Click here for additional data file
Genes (29): OXT, LRRCC1, ERAP1, ZNF705A, SULT1A3, CST4, LRRC8E, BAMBI, HMBOX1, DPP8, SMUG1, AVL9, MRTFA, PTPN2, ZNF10, KIF25, PAXBP1, ARNT, LMOD2, NFKBIB, ARLN, RNF170, AK2, ZNF714, BICD2, YOD1, ASB8, MSANTD3, JAZF1

Column: pone.0143970.s003.docx-0-PROFAD_Physical_Fatigue
Genes (27): BMF, SEMA5B, ZNF714, MEF2C, FAM156A, MSANTD3, SULT1A3, TCF7L2, SMUG1, OR4C13, ASB8, GALR2, ZNF630, SLC2A9, B4GALNT4, MTRF1L, VPS25, ACOT11, NFIA, CPT2, PAXBP1, KIR2DS1, COQ4, IFFO1, RNF170, HMBOX1, KIR3DL3

Column: pone.0143970.s003.docx-0-ESSPRI_Fatigue
Genes (28): SLC14A1, SIGLEC8, RNASE3, CTSG, AMDHD1, KIR3DS1, PAX7, NUDT3, PLAC1, BAIAP2, LRRC8E, NT5DC3, ZNF714, SDC4, NAV2, HMBOX1, YOD1, NAGA, AVL9, PER2, BMF, SLC2A9, PAXBP1, RNASE1, RAB2B, RIOK3, UNC13A, KIR3DL3

Column: pone.0143970.s002.docx-0-Fatigue_VAS
Caption: cutoffs, no DEGs were identified in any case (see S3, S4, and S5 Figs, **S2**)  Fatigue as a continuous variable.The top 10 genes from the linear fits of the three fatigue scores. In all three cases no genes were statistically significant after p-value adjustment.(DOCX)  Click here for additional data file
Genes (10): LRRC8E, ERAP1, AVL9, CST4, ZNF10, PAXBP1, ARLN, BAMBI, MSANTD3, ASB8

Column: pone.0143970.s002.docx-0-PROFAD_Physical_Fatigue
Genes (10): COQ4, RNF170, ZNF714, B4GALNT4, SMUG1, NFIA, SDC4, ELOVL6, PAXBP1, MEF2C

Column: pone.0143970.s002.docx-0-ESSPRI_Fatigue
Genes (10): CTSG, RNASE3, LRRC8E, NAPG, PAXBP1, AMDHD1, SIGLEC8, BAIAP2, ZNF714, SMUG1
